Paper: PMC8970397
Source: Rummagene, which extracts columns of genes from supplementary tables. Genes are given as human symbols even where the study used another organism, and not in the table's order.

Column: pone.0265062.s006.docx-0-Symbol
Caption: Differentially expressed endometrial genes at day 16 in the healthy pregnant cow compared to the non-pregnant cow from the previous study Forde et al., 2012.(DOCX)  Click here for additional data file
Genes (36): ABHD1 ACCS ACKR4 ADAMTS13 ADAR AGRN ANXA1 ATAD1 ATP2A3 ATP8B4 B2M B3GNT2 BATF2 BCL2L12 BPI BTC BZW2 C1QB C1QC C1S C2 C3AR1 C4A CA8 CASP4 CASP8 CBLN3 CCL11 CCND1 CD274 CD40 CD53 CD93 CDKN2AIP CGAS CHP2

Column: pone.0265062.s006.docx-1-Symbol
Genes (38): CLEC12A CLEC4F CMPK2 CMTR1 CNTNAP3 COL13A1 COX7A1 CWH43 CXCL10 DIPK1A DKK1 DRAM1 DTX3L EDNRB EIF2AK2 ELMOD1 EPSTI1 ESM1 F2 FAM171A2 FAM3B FCGR1A FOXS1 FRMD4A FRMD4B GBP4 GDA GDAP2 GNGT2 GRAMD1B GRINA GTF2B HERC5 HERC6 HES4 HOXB2 HOXB4 SACK1D

Column: pone.0265062.s006.docx-2-Symbol
Genes (28): HSH2D IDO1 IFI16 IFI27 IFI35 IFI44L IFI6 IFIH1 IFIT2 IFIT3 IFIT5 IL23A IQCN IRF3 IRF9 ISG15 ISG20 ISYNA1 ITGA10 KCNK12 KIAA1755 KRT17 KYNU LAMP3 LGALS3BP LGALS9 LIPA LRRC66

Column: pone.0265062.s006.docx-3-Symbol
Genes (34): LY6E MAP3K8 MAPT MFNG MICALL2 MLKL MORC3 MOV10 MST1R MX1 MX2 NAMPT NRIP2 NRTN OAS2 OPTN OXTR P2RY14 PARM1 PARP10 PARP12 PARP14 PARP9 PGAM2 PLAUR PLCL2 PLVAP PMEPA1 PML PNPT1 POLK PPA1 PPP1R16B PRDM16

Column: pone.0265062.s006.docx-4-Symbol
Genes (38): PSMA2 PSME2 PSMF1 PTPRE RASEF RBM43 RIPK3 RNASE6 RNASEL RNF114 RNF24 RSAD2 RSPO1 RTP4 SASS6 SCLY SERTAD1 SGCG SHFL SHISA5 SIGLEC1 SLC15A3 SLC34A2 SLC40A1 SLC41A3 SLC66A3 SLC6A12 SLC7A9 SLFN11 SOAT1 SP110 SP140L STAT1 STAT2 SYT7 TAP1 TCIM TDRD7

Column: pone.0265062.s006.docx-5-Symbol
Genes (28): TENT2 TIFA TIMD4 TIPARP TM4SF1 TMEM106A TMEM140 TMEM182 TNFSF10 TNFSF13B TPGS1 TRANK1 TREM2 TREX1 TRIM21 TRIM25 TRIM34 TRIM56 UBA7 UBE2L6 UPB1 USP18 USP25 XAF1 XRN2 ZBP1 ZNF74 ZNFX1

Column: pone.0265062.s005.docx-0-Symbol
Caption: **S2**  Differentially expressed endometrial genes at day 15 in the healthy pregnant cow compared to the non-pregnant cow from the previous study Bauersachs et al., 2012.(DOCX)  Click here for additional data file
Genes (31): ABHD1 ADAR C4A CCL8 CLEC4F CRYM CXCL10 DHX58 DKK1 DTX3L EIF2AK2 EIF4E EPSTI1 FABP3 FBXO17 GBP4 GBP5 HERC6 IFI16 IFI27 IFI44 IFI44L IFI6 IFIH1 IFIT5 IFITM1 IRF7 IRF9 ISG15 ISG20 RIGI

Column: pone.0265062.s005.docx-1-Symbol
Genes (28): CRIPTO MFAP5 MX1 MX2 PARP12 PARP14 PARP9 PML PNPT1 PPA1 RSAD2 RTP4 SAMD9 SIGLEC1 SLFN11 SP100 SP140 STAT1 TIFA TIMD4 TNFSF10 TRAK2 TRANK1 UBA7 USP18 XAF1 ZBP1 ZNFX1

Column: pone.0265062.s015.docx-0-Symbol
Caption: **S12 Table**  Differentially expressed endometrial genes in pregnant cows compared to non-pregnant cows after intrauterine infusion with pathogenic bacteria (Log2FC ≥ 1.5 or ≤ -1.5).(DOCX)  Click here for additional data file
Genes (30): ATP8B4 BATF2 BPI CBLN3 CCDC194 CCL8 CMPK2 CNGB1 CPM DHX58 DKK1 DTX3L EIF2AK2 EPSTI1 FAM135B FAM3B FCRL3 FLRT1 GNGT2 HERC5 HERC6 IFI16 IFI27 IFI44 IFI6 IFIH1 IFIT5 IFITM3 IRF9 RIGI

Column: pone.0265062.s015.docx-2-Symbol
Genes (14): SIGLEC1 SP110 SP140 SPIB STAT1 STC2 TIFA TNFSF10 UBA7 UPK1B USP18 XAF1 ZBP1 ZNFX1

Column: pone.0265062.s008.docx-0-Gene_Symbol
Caption: **S5 Table**  Primer details use for real time RT-PCR in bovine endometrium.(DOCX)  Click here for additional data file
Genes (8): ABHD1 ACTB CPM CXCL8 FAM135B FLRT1 GAPDH IL6

Column: pone.0265062.s008.docx-1-Gene_Symbol
Caption: **S5 Table**  Primer details use for real time RT-PCR in bovine endometrium.(DOCX)  Click here for additional data file
Genes (8): ISG15 MEF2B MX1 OXTR RPL19 STC2 TIMD4 TRANK1

Column: pone.0265062.s014.docx-4-Upstream_Regulator
Caption: **S11 Table**  Predicted upstream regulators identified in the endometrium of pregnant cows compared to the non-pregnant cows after intrauterine infusion of pathogenic bacteria.(DOCX)  Click here for additional data file
Genes (6): IL1B MAVS PML SPI1 TLR3 TLR9

Column: pone.0265062.s014.docx-5-Upstream_Regulator
Genes (8): ELAVL1 FADD IFNA4 IFNAR1 IL6 SMARCA4 TLR7 TNFSF10

Column: pone.0265062.s014.docx-6-Upstream_Regulator
Genes (8): IFNE IFNL4 IL21 IL27 PAF1 RIGI STING1 TLR4

Column: pone.0265062.s014.docx-7-Upstream_Regulator
Genes (12): DUSP1 IFNAR2 IFNK IKBKB IKBKG JAK1 MSC OSM SAMSN1 SMARCB1 STAT4 TICAM1

Column: pone.0265062.s014.docx-8-Upstream_Regulator
Genes (16): CGAS CHUK IFNA10 IFNA14 IFNA16 IFNA21 IFNA5 IFNA6 IFNA7 IFNA8 IFNL3 IL1A IRF9 PARP9 SASH1 SNCA

Column: pone.0265062.s014.docx-9-Upstream_Regulator
Genes (7): DOCK8 IL1RN MAPK1 NKX2-3 REL SYVN1 TNK1

Column: pone.0265062.s014.docx-10-Upstream_Regulator
Genes (7): ACKR2 PNPT1 PTGER4 RC3H1 SIRT1 SOCS1 TRIM24

Column: pone.0265062.s014.docx-11-Upstream_Regulator
Genes (9): IKZF3 IL10RA IL4 IRF4 KRAS NRAS SP110 STAT6 USP18

Column: pone.0265062.s014.docx-12-Upstream_Regulator
Genes (9): GAPDH IKZF1 ISG15 MYC NGLY1 PIK3CG PRDM1 TAB1 TREX1

Column: pone.0265062.s011.docx-0-Symbol
Caption: **S8 Table**  Differentially expressed endometrial genes in pregnant cows compared to non-pregnant cows after intrauterine infusion with pathogenic bacteria.(DOCX)  Click here for additional data file
Genes (37): ACBD7 ADAR ANXA1 ATAD1 ATP8B4 BATF2 BPI C1R C4A CBLN3 CCDC188 CCDC194 CCDC6 CCL8 CD160 CEBPB CGAS CMPK2 CMTR1 CNGB1 CNP COL20A1 CPM CPXM2 CTSB DHX58 DKK1 DTX3L EFHD1 EIF2AK2 EPSTI1 FAM135B FAM3B FCRL3 FGL1 FLRT1 RIGI

Column: pone.0265062.s011.docx-3-Symbol
Genes (36): OPTN OSMR PARP12 PARP14 PARP9 PAX5 PLEKHA4 PLIN2 PML PRSS23 PSMF1 PTX3 RBFOX1 RBM43 RNF114 RPSA RSAD2 RSPO1 RTP4 SAMD9 SASS6 SEC14L3 SERTAD1 SHISA2 SHISA5 SIGLEC1 SLCO2B1 SMYD3 SNED1 SP110 SP140 SP140L SPATS2L SPIB SPTBN5 STAT1

Column: pone.0265062.s011.docx-4-Symbol
Genes (20): STAT2 STC2 STOML1 TDRD7 TIFA TKT TMEM140 TMEM210 TNFSF10 TRIM25 TRIM34 TRIM56 UBA7 UBE2L6 UPK1B USP18 XAF1 ZBP1 ZCCHC2 ZNFX1

Column: pone.0265062.s007.docx-0-Symbol
Caption: S2–**S4**  Differentially expressed endometrial genes at day 17 in the healthy pregnant cow compared to the non-pregnant cow from the previous study Cerri et al., 2012.(DOCX)  Click here for additional data file
Genes (32): ABHD1 ABLIM3 ADAR ALAS1 ALOX12 ALOX5AP ARG2 ARHGAP15 ARHGEF25 ATAD1 ATF3 ATXN3 BCL2L12 BCL2L14 BCL2L15 BZW2 C1QB C1QC C2 C2CD4B CA8 CALHM6 CASP4 CCDC136 CCL8 CCR7 CD40 CD58 CD69 CD86 CD93 LMTK1

Column: pone.0265062.s007.docx-1-Symbol
Genes (37): CFB CLEC4F CNOT9 CNP COL14A1 CPXM2 CREM CRYAB CRYGS CRYM CXCL10 CYP26A1 DDC DHX58 DKK1 DNASE1L3 DRAM1 EDN3 EHD4 EIF2AK2 EPAS1 EVI2B FABP3 FAM3B FAP FBP1 FCGR1A FGFBP1 FOXS1 GALNT17 GBP4 GBP5 GDAP2 GLT8D2 GPIHBP1 GPLD1 RIGI

Column: pone.0265062.s007.docx-2-Symbol
Genes (25): GRIK1 GSS H1-2 HOOK1 IDO1 IFI16 IFI27 IFI35 IFI44 IFI44L IFI6 IFIH1 IFIT2 IFIT5 IFITM1 IFITM5 IGSF10 IRF7 IRF9 ISG15 ISG20 ISLR KRT17 LGALS3BP LGALS9

Column: pone.0265062.s007.docx-3-Symbol
Genes (35): LRFN5 LY6E LY6G6C MCM10 MEP1B MGAT4A MLKL MPZL1 MST1R MSTN MX1 MX2 MXRA8 NCDN NCF2 NEDD4L NLRC5 NMI NT5C3A OAS1 OSMR OXTR PARP12 PARP14 PARP9 PATL1 PCK2 PDXK PIGR PLEKHA4 PLVAP PMVK PNPT1 PPA1 PPP1R16B

Column: pone.0265062.s007.docx-4-Symbol
Genes (35): PRELP PRSS22 PSMF1 PTX3 PXDN PYCARD RGS16 RNASE6 RSAD2 RTP4 S100A12 SAMD9 SASS6 SCNN1A SERINC2 SERTAD1 SH3BGR SHISA2 SHISA3 SHISA5 SIGLEC1 SLC12A2 SLC15A1 SLC16A1 SLC16A2 SLC38A5 SLC5A1 SMPDL3B SOCS1 SOX18 SP140 SPHK2 SPTLC2 STARD5 STAT1

Column: pone.0265062.s007.docx-5-Symbol
Genes (29): STAT2 SYNGR1 TACR3 TACSTD2 TAP1 TDRD7 TIFA TIMD4 TMEM140 TMEM156 TMEM40 TMEM45B TNFRSF13B TNFSF13B TRANK1 TREX1 TRIM34 TSPAN2 UBA7 UBE2L6 UNC45B UNC93A UPK1B USP18 VGLL1 VWA8 WARS1 XAF1 ZNFX1

Column: pone.0265062.s018.docx-9-Unnamed_0
Caption: **S15 Table**  Predicted upstream regulators in the endometrium of pregnant cows compared to non-pregnant cows using all studies.Predicted activation state was either activated (+) or inhibited (-).(DOCX)  Click here for additional data file
Genes (5): IFNK IFNL1 IFNL3 IFNL4 IKBKG

Column: pone.0265062.s018.docx-18-Unnamed_0
Genes (5): NRAS PAF1 PARP9 PIK3CG PML

Column: pone.0265062.s018.docx-27-Unnamed_0
Genes (8): AIRE CNOT7 DNASE2 DUSP1 ISG15 NFKBIA PF4 VCAN

Column: pone.0265062.s018.docx-28-Unnamed_0
Genes (5): DOCK8 IFI16 IFIH1 IFNL2 MAP2K3

Column: pone.0265062.s018.docx-29-Unnamed_0
Genes (5): MYD88 OSM PRDM16 SOCS3 STAT2

Column: pone.0265062.s016.docx-0-Symbol
Caption: **S13 Table**  Differentially expressed genes in the endometrium of pregnant cows compared to non-pregnant cows in all studies (Log2FC compared to non-pregnant).(DOCX)  Click here for additional data file
Genes (23): CCDC194 DKK1 EIF2AK2 IFI16 IFI27 IFI6 IFIH1 IFIT5 IRF9 MX1 MX2 PARP12 PARP14 PARP9 RSAD2 RTP4 SIGLEC1 STAT1 TIFA UBA7 USP18 XAF1 ZNFX1

Column: pone.0265062.s016.docx-2-Symbol
Genes (13): ABHD1 ADAR CLEC4F CXCL10 GBP4 IFI44L ISG15 ISG20 PNPT1 PPA1 STC2 TIMD4 TRANK1
